Paper: PMC11556934
Source: Rummagene, which extracts columns of genes from supplementary tables. Genes are given as human symbols even where the study used another organism, and not in the table's order.

Column: kidney360-5-1510-s002.pdf-0-ACTN4
Genes (10): ANKFY1, ARHGAP24, AVIL, COQ8B, ANLN, CD2AP, COL4A5, ARHGDIA, COL4A4, COL4A3

Column: kidney360-5-1510-s002.pdf-0-COQ2
Genes (11): ITGA3, GAPVD1, FAT1, GON7, CRB2, EMP2, ITGB4, DLC1, INF2, CUBN, COQ6

Column: kidney360-5-1510-s002.pdf-0-ITSN1
Genes (11): LAMA5, KIRREL1, LAMB2, KANK2, MAFB, LMNA, LMX1B, KANK4, KANK1, ITSN2, LAGE3

Column: kidney360-5-1510-s002.pdf-0-MAGI2
Genes (11): NPHS1, MYO1E, OSGEP, NUP160, NUP93, NUP205, NUP133, NPHS2, NUP85, MYH9, NUP107

Column: kidney360-5-1510-s002.pdf-0-PAX2
Genes (11): TNS2, PDSS2, PODXL, TBC1D8B, PLCE1, TP53RK, PTPRO, SCARB2, PRDM15, SMARCAL1, SGPL1

Column: kidney360-5-1510-s002.pdf-0-TPRKB
Genes (7): TRIM8, XPO5, WDR73, TRPC6, WT1, TTC21B, WDR4
